Source: Rummagene, which extracts columns of genes from supplementary tables. Genes are given as human symbols even where the study used another organism, and not in the table's order.

Genes (7): CACNA1C, CACNB1, HRC, ITPR1, NEXN, RYR1, SLMAP
Column: v1.xml-Table_2-Protein; Datasheet1.pdf-24-Protein; Datasheet1.pdf-26-Protein; Datasheet1.pdf-28-Protein; Datasheet1.pdf-31-Protein; and 8 more

Genes (11): CACNA1C, CACNB1, GDF15, HAVCR1, HRC, ITPR1, MMP12, NEXN, RYR1, SLMAP, TNFRSF10B
Column: Datasheet1.pdf-11-Protein_panel

Genes (6): CACNA1C, CACNB1, HRC, ITPR1, RYR1, SLMAP
Column: Datasheet1.pdf-29-Protein

Genes (5): CACNA1C, CACNB1, HRC, ITPR1, RYR1
Column: Datasheet1.pdf-39-Protein; Datasheet1.pdf-43-Unnamed_1

Paper: PMC13507679
